Paper: PMC4351672
Gene lists read by software from the paper's tables and supplementary files (Rummagene). Names were converted to human gene symbols, whatever the organism studied; row order is not kept.

Column: mmc2.xlsx-BRCA1_TR_peaks-Unnamed_5
Caption: 184 genes that are referred to here as BRCA1 TR genes (Figure 5B and **Table S1**)  Table S1, Related to Figure 5. List of BRCA1 Peaks at Termination RegionsList of BRCA1 ChIP-seq peaks identified within termination regions (TRs) showing genomic information: chromosomes, coordinates, strand, gene name associated, RNA-seq RPKM values, and overlap with RNAPIISer2P ChIP-seq peaks
Genes (176): ADAM8, ADHFE1, ADIRF, ARB2A, ARHGEF16, ARID3B, ARL13A, ARRB2, ASRGL1, ATP5IF1, ATP5PD, ATP8B4, BHLHE40, BMERB1, BORCS6, BTD, C12orf71, C1orf159, C2CD4D, C8G, C8orf76, CCL20, CCN5, CD52, CEBPE, CGNL1, CHLSN, CHRM1, CIAO2B, COPZ2, CSRP1, CTC1, CYB5B, CYP24A1, CYP2W1, DAND5, DDX20, DEFB110, DIDO1, DNAH2, DTNB, DUSP1, EDNRA, EEPD1, EFEMP1, EGFLAM, ELF3, EPB41L4A, EVA1C, FA2H, FCGR3A, FHL3, FIZ1, FMNL1, FNBP1, FOXC1, FOXF2, FRAT2, GDPD2, GLI4, GLTPD2, GNAI2, GNG7, GPR132, GPR84, GSTO2, H2BC5, H3C4, H4C16, HM13, IER5L, INSIG2, ITGB2, KCND3, KLF16, LMOD1, LPIN1, LRRC75A, LSM3, MAB21L3, MARF1, MET, MICU1, MIDN, MNT, MOB3A, MRPL32, MS4A6A, MUC5B, MVK, MVP, MYC, NPW, NSMF, NTN4, NTN5, NUAK2, NXT1, OR13H1, OR2V2, OR4S1, OSR1, PDC, PER1, PEX12, PFKFB2, PHKA1, PHLDA3, PIWIL4, PLEKHG2, PPARGC1A, PPP1R12B, PROK1, PROSER2, PSMA5, PTGES2, RAB6B, RBCK1, RHBG, RHOB, RIN1, RPS16, SCRT1, SFXN3, SGCE, SGSM2, SHISA4, SLC1A2, SLC25A1, SLC25A45, SLC27A3, SLC35E2B, SLC38A2, SNIP1, SNRPE, SOCS3, SPC24, SPRR1B, STAU2, SYT2, TAGLN2, TBC1D20, TBX3, TCEANC, TCIM, TEF, TEX2, TGM2, TM4SF1, TMCC2, TMEM134, TMEM167B, TMEM207, TMEM43, TMEM44, TMEM52B, TMSB10, TNFSF9, TRIM31, TRIM7, TRIP13, TSPAN15, USP20, VEGFD, VIPR2, VMA22, VMP1, VPS18, VPS37C, WDR88, XPC, ZFP41, ZNF48, ZNF683, ZNF786, ZNF816

Column: mmc3.xlsx-Global_Mutation_Analysis-Unnamed_3
Caption: the BRCA1 peak; and another was close to the promoter region (Figures 6C–6E and **Table S2**)  Table S2, Related to Figure 6. List of the Indels Identified within the BRCA1 TR and CoTC GenesBRCA1 TR and CoTC genes were tested for mutations within 21 breast cancers containing BRCA1 or BRCA2 germline mutations. Genomic information of the indels identified is shown
Genes (12): ARB2A, EGFLAM, EVA1C, MAB21L3, MIB1, OMA1, PPP1R12B, RPL37A, SGCE, TEAD1, TNRC6A, WNK1

Column: mmc3.xlsx-Global_Mutation_Analysis-Unnamed_4
Genes (14): ARB2A, EGFLAM, EVA1C, MAB21L3, MIB1, OMA1, PIWIL4, PPP1R12B, RPL37A, SGCE, SYT2, TEAD1, TNRC6A, WNK1
